Paper: PMC8617492 (part 2 of 5)
Gene lists read by software from the paper's tables and supplementary files (Rummagene). Names were converted to human gene symbols, whatever the organism studied; row order is not kept.

Column: pnas.2114326118.sd06.xlsx-End-gene_name
Genes (1539): NPTN, BAX, JUNB, RPL4, REEP3, MT1E, SLC37A3, RNF114, JAG2, PCNX4, GAS7, RPS6KB1, ZBTB16, FCHSD2, PTGR3, ATF3, ROCK2, CPSF6, IFITM2, LRPPRC, GBF1, ADM, SETDB2, GPATCH2L, PCDH11X, MIA2, SUFU, HAUS6, PDK3, NCKAP5, OSMR, CARNS1, CNP, BEX5, E2F3, NOD1, NSUN6, ZNF138, PLEKHB1, PCSK5, MT-ATP6, CAMK2N1, PARP16, GGA2, UBE2E2, TFEB, SEMA6B, REV3L, KLF6, GRM3, RPS14, USP36, TPM2, THOC2, CDYL2, ZMYND8, RANBP10, PBX3, LDB2, SH3RF3, SLC52A3, SNTG1, SEMA3F, CDC42EP3, ARHGAP5, PTP4A2, SLC4A4, NDUFAF6, PARP4, SLCO3A1, RPS6KA2, WDR13, ARF1, YWHAQ, MYH11, KLF11, ARRDC2, SYNPO2, ADGRG1, DCLK2, CP, DAP, PPP4R3A, SORBS1, ANTXR1, ITPR1, KCTD8, HPRT1, CDC42EP2, NIPAL3, TOX, SMAD9, PITPNM2, SPTAN1, MT-ND3, TRABD2B, DCAKD, KANK3, ATP13A3, GUCY1A1, SLC16A6, LRMDA, UVRAG, KCTD3, BIRC2, PRMT3, CD109, GALNT17, LEF1, KIZ, CCN1, STOML2, ENC1, NCOA7, TMEM51, KIAA0232, DOCK5, VWF, CDS1, SSH2, KRR1, KPNA5, TBL1X, DAPK3, UBC, RASA1, APCDD1, SLC38A10, PPP2R5E, G3BP1, CAVIN2, TBC1D1, GLI3, PNP, GPBP1L1, RPS23, RPS8, GRAMD1A, ST6GALNAC1, DECR1, TDRD7, GABRB2, PDE4DIP, OOEP, ITGA5, KHDRBS1, TMSB10, RIN2, NDUFS5, CNTN2, MT-ND4L, SPIRE1, CARHSP1, PHLDB1, VEGFC, SEMA3G, YBX3, DSTN, DPY19L3, AKT2, DLC1, BRD2, WDR25, NOTCH4, GLIS3, TSTD2, HEG1, CNKSR3, TMEM63A, TENM2, DIAPH2, FOXO1, ACVR1, GABARAPL1, ARHGAP17, NR3C1, NEDD9, SGK3, TF, VSNL1, NRP2, FILIP1L, KAZN, NRP1, RNF168, JAK2, ZC3HAV1, GABRB1, ATP7B, CEMIP, EDN3, EIF2AK2, PLS3, RNF19B, BTNL9, CTPS2, GIMAP4, SULF2, DDX60L, ARFRP1, S100A11, DOCK9, FXYD5, OPCML, HSPA1A, STC1, PANK2, SH3BGRL, PLSCR4, CAPN2, PLIN2, LUC7L3, LRRC17, IKBIP, CISD1, IFNGR1, AGO4, STAT1, FBXL20, PTPRG, STPG2, CD151, ANKRD28, GPR146, ZNF536, NRXN3, BAALC, GPC6, ROBO1, SLC16A3, CD320, NOP56, SLC35F1, NBEA, ASPH, TOMM7, NME3, KIRREL3, CAPZA1, VWA8, MAP4, EML4, ENTREP2, WDR45B, LHPP, BNIP3L, FAM107A, SDCCAG8, CALD1, COPE, EXOC5, KCNH8, NF2, MCAM, GJA1, PPP2R2B, LNPK, JUN, MAGI2, ATP2B1, STAMBP, DOP1A, LAMP2, ZRANB2, TMOD3, EP300, ANKS1A, ARHGAP32, ATP11A, DOC2B, GSTO1, SLC12A2, ANKRD44, NXN, LENG8, CST3, SBNO2, ATP1A1, RBFOX1, SLC9A2, VPS53, SFSWAP, TMEM144, NFIX, RHOJ, GPR85, PLEKHM3, SDK1, BMPR1A, CD34, TTN, SLC1A3, ACTB, FMNL2, ESYT2, GPCPD1, IQCK, RFC3, RANBP17, RABL6, ZFHX3, SEC62, LDLRAD4, DMTF1, PBX1, MARK1, ENPP2, SNCA, SLC16A1, HECTD2, MT-ND4, DPYSL2, COX5B, RBPMS, HSF2, KLF12, PTPRE, SH3BP5, DFFA, IFITM3, KCNQ5, BCAM, SCARB1, TACC1, IFI27L2, FRS2, PIK3R3, NAV1, CAP2, PPP6R2, ARL15, DHRS7, CRYBG1, PDLIM3, DSCAML1, SKIL, STIM1, DNM3, WDPCP, TIAM1, TMEM165, SMAD7, CDC42EP5, RBMX, SLC9A8, ZNF331, SLCO1A2, SLC22A5, AGBL4, CDC14B, CCND2, ID3, KANK1, RAC1, RCSD1, CERCAM, GINM1, CNTNAP3, PECAM1, GSDMD, MRPL14, LRRTM4, GIPC1, PPP1R2, FAM149B1, RPL35A, ROGDI, TEAD4, CNTN4, DGKI, CHD1L, LAMA3, NMT1, ADCY9, SND1, SLC2A1, RPS11, NPAS3, MAP3K2, TFCP2, HIPK3, IGSF11, AXL, RNF220, SORT1, PCNX1, CEACAM19, CHD1, MYCBP2, TMEM184C, RCAN1, PMP2, EGFR, MAMDC2, THSD7A, PPM1H, MTFP1, CDC27, ADAMTS1, MLH3, STEAP1B, LCP2, SLC38A5, CLEC2B, MGAT4A, CENPP, UBA2, IER2, PTPRK, YBX1, HSPA1B, ITPKC, TTC28, PIP5K1B, UQCC2, SPP1, FAM13C, ARRDC3, EEF1D, LTBP3, MCC, TFDP2, KITLG, DENND1A, DCTN3, JAG1, EFNB2, BOC, CHRM3, SNX4, MVB12B, LRATD1, TOR1B, GULP1, S100A10, POLR2F, ANGPT1, STAT3, PRKG1, TIMP1, WIPF1, EFCAB14, CECR2, SOX13, LRRC37A2, SSBP3, SETBP1, GRIA4, NRIP1, RABAC1, AP5M1, FGF12, SLC22A23, TNS1, ASAP3, FGFR1, C11orf96, ORC4, NRGN, F11R, CYP7B1, FER, THRAP3, HERC6, FKBP5, CCNY, DBI, CAMK2D, GEMIN5, CDH6, FOS, KCNMB4, ID2, PHPT1, ATP2A2, GAPDH, DNAJC13, CFDP1, LRRC28, CHSY1, NDUFS6, PDLIM1, CTBP2, IL18R1, PITPNC1, PCED1B, RASSF3, STK25, SREK1IP1, FTL, MPPE1, ITIH5, AFF3, PJA2, PREX2, PHLPP1, CEBPD, CSRP2, SH3GL3, ABCA1, RPRD1A, LTBR, TBC1D32, RHOA, ATP6V0A1, SCRN1, LIMCH1, BMERB1, TMEM268, FLRT2, ATP1B1, RPGR, PPP2CB, CDS2, LSS, CHN1, SNED1, DUSP6, CASC3, RBM20, HHIP, RPH3AL, SCPEP1, CA5B, LAMC1, MT2A, BEND7, ITGA8, SLC5A4, ADSS2, WDR20, FOXQ1, GRID1, SERINC5, TASOR2, PPM1L, ASRGL1, PIK3C2A, TMEM41B, DNM2, FOXO3, MDGA2, ADAMTS9, CDA, NHERF2, LPIN2, ZBTB17, PPM1B, NDUFS1, EDN1, EBF1, SLMAP, DDOST, PDE3A, PLA2R1, TMEM45B, PRDX6, PTPN12, RFTN1, PLEKHH1, CD22, BTG2, PUM1, MPP7, XRN2, DNAJC7, HLA-DQB1, SLC44A1, SERPINB6, BCAS2, ABCG2, SCN3A, CORO1C, DCBLD1, PLEKHA5, SYNRG, DEK, PDK4, C14orf119, RHOBTB3, KDR, CTNNA3, MIER2, ARL13B, PPP1R12A, CACUL1, TNFRSF19, LAPTM4A, PYURF, IL1RAPL1, SLC38A11, ATP5MJ, MAPK8IP3, SAMD8, MADD, COPA, COL26A1, MBD5, TMEM245, TRIM2, NFATC3, HSPH1, PLSCR1, RAB2A, ADD1, APOE, SNRNP200, DEPTOR, L3MBTL4, PALD1, AKR1C1, PDE4B, PLOD2, RBM6, TXNRD1, BAG1, HGSNAT, SH3RF1, NET1, SSR3, CIT, SWT1, UTRN, PLCB4, SLIT3, CSMD1, RPN1, SMURF1, TUBB2A, APH1A, SYT11, HABP4, RAMP2, UCK2, ANK3, NHS, TIMM23B, PRICKLE1, DNASE1, GCLC, PXK, INSR, HLA-DRB1, DYNC1I1, MAST4, BAIAP2L1, ANO2, XRCC5, NTNG1, THRB, ZNF438, EEPD1, MGP, MOSMO, KCNT2, FAM219A, MYO18A, ERO1A, MFAP3, MGAT1, MSRB3, ARPC2, NDUFA8, CACNB2, HSPA5, IMMP2L, IPPK, NAF1, RALYL, TLE1, EIF3K, SKI, RPL19, TMEM117, FBXO11, NAPB, CTC1, ENG, GIMAP6, CA4, NFKBIA, RHOB, GFAP, RPS2, DDX3Y, ARHGAP29, NPAS2, FGF14, ZDHHC20, WRNIP1, ARHGAP10, USP32, NEK1, ACTA2, ZBTB4, PLCE1, PDE10A, KGD4, WBP11, PPFIA2, RASSF4, UTP23, OAS2, PRTG, MBOAT7, TRAPPC10, MRTFB, KRABD5, LINGO2, NOC3L, HS6ST3, TMTC2, ARL4A, CDH20, ANKRD36C, FOCAD, ABHD2, RELL1, ERAP2, SENP7, NR3C2, TAOK3, SLC49A4, SMDT1, CRYAB, ELN, MTMR3, ACKR3, SREK1, ARHGEF15, PDE5A, RAD23B, LRP2, FLNA, GGT5, ZBTB46, SPNS2, TPGS1, MARCHF3, ID1, EEA1, NOTCH3, HSP90AA1, NKD1, LSG1, CXCL12, RNF138, SPOCK3, ENTPD1, TAGLN, COXFA4, POMP, IGF2R, IL13RA1, GLS, TTC7A, NRXN1, ASCC1, TBC1D9B, GMDS, SRSF5, TRPM3, DDT, LUC7L, MAPK14, DOCK4, PXN, ADGRB3, PRMT9, NTN1, HEY2, ARAP2, NALF1, FGD6, GLCCI1, DTNA, PDZD2, C10orf90, MOBP, ERCC6L2, CADPS2, SMAD3, JUND, RPS4X, CD47, CAPS2, PRDX5, RPL23A, CDC42EP4, UHMK1, GNAQ, STK38, SELENOM, LHFPL6, EEF2K, TNFSF10, TULP4, MRPS6, PTPRJ, UBE3B, NKAIN2, PDZRN4, TCF4, DNAJC5, ADAMTS6, MYO6, SLC8A1, PON2, GRK5, ST6GALNAC3, HELZ, RSAD2, SLFN12L, PTH1R, KCNIP4, SHLD1, GPX3, PREX1, ATG12, RPL22, SLC38A2, TPD52L1, TOR1AIP2, TMEM219, APOLD1, CLCN5, POFUT4, LDLRAD3, KCNAB1, SLC24A2, SLC30A7, RHEB, TM4SF18, HILPDA, ALDH7A1, STIP1, MARCHF1, PITPNB, ZFP36, LEPR, RCAN2, ILF3, TM9SF2, CRK, NES, ANKRD36, TNPO2, ZNF385B, MT1F, MOG, B2M, CLEC4E, GAS6, KANSL1, MYO1E, KPNA3, TIMMDC1, WDR43, LRRC69, CRIP2, LPGAT1, EPM2AIP1, CARMIL1, GRB10, ANK2, ARID5B, ITGA1, ZCCHC7, ATP1B3, SCFD2, HDAC8, OGA, FAM241A, TAGLN2, CMSS1, EZR, PIP5K1C, RRAS2, TMEM132C, APOD, RPS15, PROM1, PCDH17, RPS19, PCMTD1, RBP1, TSHZ2, USP34, TPM4, SPATA6, INPP4B, CDH11, FSD1L, TMEM9, LRFN5, FZD3, FAM111A, P4HA1, PKD1, NR4A3, UBAC2, LRRC32, RPS7, PERP, SOS1, FBXL5, ETFA, USP15, NR4A2, MAP7, BNC2, PELI1, PPP1CB, PRXL2A, OCIAD2, SGIP1, SRARP, SPARCL1, SPAAR, KLHL32, PDE1C, USPL1, ADGRF5, ARFGEF2, PTTG1IP, MCU, DDX60, SLC9B2, RIMS2, PPIP5K2, GOLGA8B, SMARCA4, TEK, RPL8, ELOVL7, CDC73, HES4, NCDN, DGKB, NOTUM, SKAP2, RUNX1T1, NELFB, CSNK1A1, MPRIP, MYL9, TCF7L1, SRP54, RPS6KA3, FBXL7, FBXO25, IFIH1, PEA15, NSFL1C, F8, SRP9, ZDHHC9, PPP1R1B, ARHGEF12, TANC2, RBAK-RBAKDN, PLP1, BTG1, NCAM1, DUSP23, WTIP, CTNNB1, PMM2, KCNJ2, TRPC1, HIPK1, MYOM1, MCRIP1, IGFBP4, CLEC1A, SYNJ2, UGT8, MSL1, WSB1, ABCB1, RO60, NARS2, SERF2, INPP5A, ZNF717, CNRIP1, PARN, TTC7B, CMIP, USP9X, BNIP3, AMFR, RNF152, MAML3, ANGPTL4, SLC7A8, CPED1, UNC13C, CD74, GABBR1, MYO10, RAPGEF3, NAALADL2, INPP5D, NEDD4L, SORBS2, TMEM88, PRKAR2B, PRICKLE2, PLCG1, STK33, SNAP25, SLC26A2, HDGFL3, SLC1A1, GRID2, CACNA1C, ANO10, ZNF385D, FRMD4A, SEC24D, HMCN1, CACNA2D3, FAM193B, OTUD7A, RGS6, ST6GAL1, PPP2R5A, CNOT6L, HYAL2, MICOS13, PTCHD4, CHSY3, ARMC9, SAR1A, EEF1A1, CDH5, CCDC91, SLC1A2, SERPINE1, ACSL5, RELCH, SMC6, TBX18, ARHGAP26, XAF1, IFI44L, SIPA1L1, NAP1L1, NCOA2, AP2B1, VRK2, SMYD3, PRX, OTUD7B, JADE2, DRD4, ACTN4, ARPC1B, CCDC141, ARHGAP6, ADARB1, IER3, DMD, CCDC85B, SOX6, GNAI2, FBXO32, NDUFA12, BSG, PSME1, BACE2, VSIR, CBLB, LAMA2, TMEM131, PARP6, CLEC3B, ATP6AP2, PDXDC1, RGS5, DAB2IP, IMMT, MT3, EGR1, YTHDC2, MBP, RALA, OSBP2, SUN1, MIDN, TSPAN5, CXCL8, EIF4E2, CDK14, KDM6A, AKTIP, PLEKHG1, WASF2, NLK, MANBA, NCKIPSD, GNG11, SAMD9L, CYBA, GRIN2A, KDM5D, DENND1B, COL18A1, ZC3H7A, QTMAN, DSE, TMED10, TLN2, ARHGEF11, GALNT18, CDH13, SH3PXD2A, RYR2, STK38L, SRGAP2, IP6K1, ACYP2, NDFIP1, LPAR1, COBL, EWSR1, TOX2, TXNIP, PHACTR3, KDM2B, DSCAM, HNRNPH1, TFG, PLEKHA3, NREP, ANKS1B, ANGPT2, CNTLN, GPM6B, IFI6, SGCD, ANLN, ADAMTS8, LPP, ATL2, PCDH9, SPSB3, COL4A2, SUMF1, LSM8, GLO1, NRCAM, TLE4, ABCA5, PARP9, LMBRD1, CSMD3, CLDN5, FYN, CADM2, A2M, UPP1, DNAJC15, QDPR, SNX27, THY1, INO80D, LGALS8, PODN, CCDC146, NFIB, RPS27L, HIF3A, PDE8A, PIP4K2A, WLS, GCNT1, USP28, SMIM14, WTAP, NFE2L1, DNAJC6, LMTK1, ETV6, RAB14, MCF2L, MFHAS1, RANBP2, ZMAT2, MGAT5, ADCY5, CHST12, MGLL, FTH1, HTATIP2, ZNRF3, RALGAPA2, ELK3, SZRD1, DNAJB1, ROR1, UNC119B, CPNE2, RHOQ, RUSC2, MRPL32, IFT122, ABR, KBTBD2, CRYBG3, GADD45B, STXBP6, EGLN1, YLPM1, TET1, ATRNL1, TPI1, NUCLEOLIN, MAPT, KIF6, NCAM2, DIPK1C, UAP1, EIF3H, KCNMA1, CHPT1, ROBO2, MAFF, HIVEP1, UCHL3, UTY, EXT1, ACTN2, SRSF3, MRPL1, GRM7, DYNC2I1, RPS27A, NHSL3, KCTD15, ERBB4, NTN4, DUSP5, CNTNAP2, ZNF644, CAMLG, CRISPLD2, GDPD1, MIA3, SLC26A5, KLHL2, LARP4B, ENDOD1, LAMA4, NTRK2, PAPSS2, MBNL1, SERTAD1, RIC1, FAM13A, HS3ST5, MACROD2, PIEZO2, ANXA2, ICAM2, QSOX1, ATG4A, TAF2, SLC16A14, SLC39A10, FOXN3, FHL1, LRIG1, NUP160, EFR3B, NSA2, COL6A2, IRAK3, DIP2B, DENND3, MT1X, ARHGEF10L, CCDC88C, KLF4, COL4A1, SYNE1, ST3GAL6, PPP1R12B, S100A1, UQCRC2, PTGES3, SMARCC2, FHIT, MYOF, BASP1, HSPB1, TMEM140, SGK1, MYO5C, GALNT7, PLD3, CDKL1, COBLL1, GLIPR2, CREM, CCNL1, FGFR2, SLC6A6, CCSER1, MAN2A1, RUNDC3B, NPIPB4, MOB3B, TCAF2, LIMS2, ITGA2, DCUN1D2, H2AC6, EVA1C, AFDN, MPP1, NCALD, SANBR, ZNF652, RBKS, CSGALNACT1, DGKG, PARVB, ADAM17, ATP2C1, GBP4, S100B, LYPLAL1, CFH, NHLRC2, PTPRA, IGF2BP2, H2AJ, PLPP1, NFE2L2, CPE, BICD1, RBM41, MKLN1, IVNS1ABP, UBTD1, ITGAV, SINHCAF, ANKRD29, PROCR, DPH6, H4C3, RPS9, XPO7, ATP8A1, RAB13, FLNB, S1PR1, UQCRB, VPS45, HSPA8, DUSP1, NPIPB5, STK24, ISG15, TMEM123, EPS15, TGM2, PLPPR4, RIPK1, LRP1B, NR4A1, PCK1, HGS, CD93, SCAF4, GPR37, RPL10A, OXCT1, ARL17B, LTBP1, ARFGEF1, SIK2, PRKCB, FAM171A1, ECT2, C6orf62, ALCAM, SCN2A, MTERF1, MYH10, UXS1, IL15RA, ENO1, COXFA4L2, MT1A, DTNBP1, CREB5, PTPN1, IFRD1, PDE4D, PTPN14, CNST, TOR1AIP1, CPOX, BAMBI, SYTL4, UFL1, EPHA6, HIKESHI, SLC25A26, PLCL2, CTNNA2, ST18, LARGE1, ACER2, TERF2IP, FRY, LIPA, PTPRB, EFNA5, IFIT3, SPATA6L, BCAS3, LMO2, PGM5, NEGR1, AIF1L, STK39, MAPK10, PHF10, SRGAP2C, SEMA4D, CYCS, RPL14, MTPN, EPB41L4A, DDIT4, CHST15, YEATS2, SGPP2, DMTN, AMD1, RAB31, EML1, KCTD12, IL4R, PDLIM5, IFIT1, ARL8B, PLXND1, TUBA4A, MAML2, CERK, SUPT6H, DPP10, SHTN1, PALM2AKAP2, ZNF366, ABCD3, FRMD5, MANSC1, ITGA10, SEC14L1, DLGAP1, TPT1, USP13, LBR, METRN, GALNT15, VASP, ADIPOR2, SPECC1, MMP16, SYTL2, RASSF1, GAB2, ATF7IP2, ANO4, ATP10D, MKNK2, SRGAP2B, STXBP5L, H3-3B, ATR, RPL32, SLCO4A1, NGLY1, ALPL, PALLD, CLIC5, TCF25, RBMS3, FRAS1, RPS6, AHNAK, PRDM16, CIRBP, CCDC149, PCDH7, SLC11A2, SRGN, MARCHF5, PMAIP1, ARHGEF28, CNTNAP3B, METTL6, ADARB2, CACNA2D1, SHE, MAP3K8, PDE1A, KCND2, BCAS1, ISM1, MLLT3, BLCAP, UBTF, NRG3, ZNF33B, ITPK1, KIAA1549L, LHFPL2, AMER2, ARHGEF7, TSLIG3A, FOXK2, ADGRL4, POLE3, PGAP1, ERBIN, SLC7A11, TM9SF4, FBXL4, YTHDC1, TAFA2, MROH1, MT1M

Column: pnas.2114326118.sd06.xlsx-Ex-gene_name
Genes (555): RHEB, SCN1B, CRACD, MAP1LC3A, ADGRB2, GABBR1, ARPP19, KCNF1, CDIN1, ATP5IF1, ATP1B3, RTN4R, TMEM14A, NECTIN1, SPRED1, STMN1, GHITM, ETS2, SELENOW, FNBP1L, MDH1, TMEM160, KCND3, UQCRH, THSD7A, GREB1L, SCG2, TOMM20, TPI1, FER, TMTC2, NCOA1, NTRK2, AP1S1, UQCR10, ATP6V0D1, AMPH, NLGN4Y, ATXN7L1, FTL, SSH2, ATP6V0B, GRIP1, SRP14, MLLT11, FHIT, UBE2V2, PCP4, NDRG4, PDP1, COX7A2L, LINGO1, RERE, C1QTNF4, GPRASP1, STUB1, TTC9B, TTYH1, RAB15, HSP90AA1, REX1BD, SLC25A6, MAP7, ATP1A1, KCNJ4, TIAM2, SNED1, NSF, SYT4, RETREG2, ATP6AP2, SLC30A3, NETO2, ATP6V1A, LMO4, HPCA, ATP6V0E2, NARS1, ATP5F1B, KLC1, MT-ATP6, MAP1B, ATP6V1B2, TTC39C, SNCA, MT-CO3, LSM4, HOMER1, GDA, NPTX2, DOK6, TAMALIN, SYT11, HSP90AB1, SPRED2, BRK1, BEX4, BCAS3, VGF, SUB1, PATJ, HSPA8, CAMKV, CELF5, RCN2, COX4I1, RABAC1, DSCAML1, CRLF3, CEND1, INF2, AUTS2, ST8SIA5, RPL41, RAN, DPYSL2, GTF2IRD1, PIN1, DNAJB6, FTH1, ARHGDIG, PSAP, MMP17, FAM131A, SARAF, ANXA6, ATL1, DGKZ, SEM1, USP9Y, TMEM158, CEP112, SULT4A1, CYP46A1, RASGRP1, CAMK2A, MT-ND2, ENC1, QKI, NECTIN3, LAGE3, WWOX, GAPDH, SYT13, PCSK1, FRAS1, ASPNAT, RORA, MPHOSPH8, MAP2K2, ATP2B1, APP, BEX3, DIRAS2, TUBA1A, SNN, PDXDC1, CRADD, DIP2C, BEX5, RHBDL3, TSC22D1, MKLN1, SYNGR3, MTCH1, GAP43, PKM, LY6H, NFIA, EGFL7, GNG3, FBXL16, PDE7B, ITGB8, GNAS, INPP4B, RASGRF1, UTY, SCOC, GRINA, GABARAPL2, SDCCAG8, CCDC171, CNTNAP5, ITM2C, JAK2, RAPH1, CCNI, SYNPR, CBLN4, XKR6, YJEFN3, PLXDC2, GLCCI1, ZNF609, DYNLT3, RTN3, FXYD7, NRSN1, SLC22A17, APLP2, LMNA, GABRD, TMSB4X, CAMKK2, MCRIP1, CBX6, MBTD1, CHGB, HOPX, MICU1, THY1, COXFA4, TMEM9B, EIF4G2, ACTG1, PDE1C, EXOC6B, PRELID1, KCNK1, CLSTN3, FAIM2, MT-CO2, CAP2, SLC12A5, RPS6KA2, CALM1, PRKAR1A, ITM2B, FBXW7, BEX2, COMMD10, SERPINI1, SSBP4, SERPINE2, SLC25A4, VWA3A, PEBP1, IGF1R, ANKRD36B, STMN3, FSTL5, CALN1, OSBPL3, RUNDC3A, YWHAH, SKP1, CIRBP, TSHZ2, LDHA, CRYM, SYNGR1, MT-CYB, RAB11A, SOX5, DAPK1, CHCHD2, UNC13C, KCNV1, CLCN4, DUSP6, CACNA1C, ELMOD1, DCX, TMSB10, COL5A2, HTR2A, MYT1L, GPC5, ACTR2, SH3GLB2, FREM3, SNX3, TM2D3, SYP, NDFIP1, DYNLL1, SOX4, ARID1B, C11orf87, MLLT3, ARL6IP5, SEMA3A, CLSTN1, STMN2, RPL15, REDIC1, CD81, DOC2A, CPE, CLTC, SORL1, PEX5L, CTSB, PDE10A, SLAIN1, GRIN2B, MAML2, WSB2, VOPP1, WIPF3, EPB41, PCMT1, MAGI2, OLFM1, GUK1, CELSR2, TTC28, ACTB, GPX4, H2AZ1, NBL1, SEPTIN7, PGRMC1, AFF3, TJP1, TCF12, YPEL3, VDAC2, PLPPR4, HMGCS1, EGR3, CERS6, TSPAN13, PRKCB, SEZ6L2, CALY, ZBTB16, ROBO2, PLK2, GAB1, DHCR24, DRC2, KCND2, ENO2, SLC6A7, ERBB4, SLC39A10, STX8, ANTKMT, BBLN, NEUROD6, TSPYL1, TUBB2A, ITPKA, KIZ, CKB, TNRC18, HHAT, CCNH, CADM1, PGAM1, PTPRN, FKBP5, REEP2, RPL10, TNRC6A, DGKG, EIF1B, GPC6, AFF1, CFL1, PLEKHB2, SLC1A2, CTXN1, MAPK4, SCG5, ST6GAL2, NRN1, SPCS1, KMT2A, DRC8, REEP5, HSPH1, SCN3B, JUND, NEFM, ARF5, HIVEP2, AP2S1, PPP3CB, NRGN, COPRS, RPH3A, MSI2, SLC17A7, PTGR1, SLC6A17, NNAT, JCAD, CALM3, ATP2A2, KIAA1549L, BASP1, TOLLIP, TUBB4B, RTN1, HES4, NREP, PPIA, DNAJA1, SNU13, RAB3A, ARL17B, BNIP3, DNM1, CNIH2, MAST3, SERINC3, DSE, RPS6KA5, NAV3, FGD4, PGM2L1, STAG1, LRRC8B, TAGLN3, APLP1, EIF4A2, CDKN2D, CASTOR2, CDK5R2, CYCS, KIF13A, P2RY14, RTL8C, CABP1, FRMD6, ZNF804B, SYN3, BSG, CAMK4, CPLX1, ART3, KLHDC3, ZBTB20, ZNF704, PLD3, MPC2, MMD, PCDH11Y, SOD1, MYL12B, YWHAB, TSPAN7, PBX1, BEX1, RGS4, GPATCH8, ETV5, PTMS, NAPB, TUBA1B, LY6E, IMMP2L, PRNP, DNAH6, VDAC1, MT-ND1, ARHGAP10, SUMO1, VDAC3, B4GAT1, CDKAL1, VXN, GOT1, MOAP1, EEF1A2, RASL10A, ATP9B, CDHR3, HINT1, MEIS2, SERINC1, C3orf80, HSPA5, TMEM59L, VSNL1, AP2M1, CCDC85B, TUT4, COL24A1, ZFHX3, MTSS1, ATP5MC3, LDHB, PINK1, SNAP25, LUZP2, CREG2, NPTN, EGR1, DIRAS1, SORT1, ADCY9, CX3CL1, MT-ND3, MAML3, SPOCK3, ATP2B2, LRPAP1, GABRA1, XYLT1, CAMK2N1, SPRN, MT-ND4, SLC25A3, OCIAD1, TCF4, TUBA4A, KIF5A, TMEM232, BPTF, ZBTB18, SV2B, CHN1, ATP5MJ, CCK, EIF1, NPTXR, OAT, STX1A, CA10, USP47, TOX, AGAP1, HSBP1, RTN4, EHMT1, SSBP2, ISCU, SNCG, ATP6AP1, ST18, RAB40B, KIF3A, CLU, TUBB, PTPRT, BBS9, MAL2, NEFL, PLCB1, NUAK1, UBC, PDZRN3, YWHAG, NBPF1, BTG1, KSR2, UCHL1, CCDC3, SSTR2, ATP1B1, SPARCL1

Column: pnas.2114326118.sd06.xlsx-Inh-gene_name
Genes (311): NFIX, NDN, WLS, MBP, SCN1B, NLGN4Y, ZNF124, GUK1, SPCS1, RTN1, HINT1, EIF1B, H2AZ1, RGS4, STMN1, SARAF, ROBO2, MT-ATP6, PTGR1, SEZ6L2, APLP2, C1orf122, MAML3, FRAS1, ATP13A2, GOT1, UTRN, GABRD, SPDYE3, MSI2, MT-CYB, SAT2, EIF1, ARL17B, CRH, MPHOSPH8, ISCU, PCDH8, CEP170, SORT1, GHR, GPX4, SOX11, COXFA4, TAC1, HSP90AA1, PTPN13, GAD2, FTL, NRGN, CCNH, ATP5F1B, SLC25A4, HECW1, SLIT2, ATP1A1, RAB3B, GAD1, ST18, BPTF, VSNL1, AP2M1, RPL41, DOCK5, CRHBP, PBX1, YWHAH, CCK, MT-CO1, PRUNE2, NTNG1, NEGR1, NAV3, CRADD, TMEM232, PGRMC1, PNOC, PHLPP1, CRLF3, LDHA, ATP6AP1, CDH9, SYN3, PTPRN, PTPRK, BBS9, P4HTM, BEX1, CD81, ARL6IP5, WSB1, RPL10, MAN2A1, ZNF704, GAP43, GPC1, KIF26B, THY1, CBLN4, TIMP2, TSHZ2, RCN2, SYNE1, MYT1L, EYS, COX4I1, NFIA, PCDH11Y, EIF4A2, SNU13, DSCAML1, UTY, FBXL7, NETO2, PDE5A, ERP29, SELENOW, ELAVL2, TSPAN7, CCDC200, BEX2, SLC32A1, AGAP1, RPS6KA5, MT-ND5, ATP2B1, USP9Y, UCHL1, TMEM144, SLAIN1, MAP4K4, HSD17B12, RASGRF2, TMSB4X, MAN1A1, STMN2, CADM1, CALM3, GRIK1, SKP1, PGAM1, KANSL1, NEDD4L, EPHB6, DIP2B, ARHGDIG, CDH12, RELN, MT-ND4, CCDC85B, HES4, UMAD1, CRYAB, NSF, BEX3, CYCS, ANKRD36B, SEM1, RAB11A, MOBP, CPLX1, SCG2, TMEM59L, ATP6V0E2, FHIT, MT-CO2, CHGB, BACH1, HSPA8, DIP2C, ADCY2, DRC8, NFIB, ATP6AP2, SLC22A17, FILIP1L, KMT2E, ATP2A2, ATP5MC3, SLC44A1, UBC, PRKCA, CTNNA3, GABRA1, TRPM3, DCX, TCF12, PLP1, VIP, LRP8, CXCL14, CEND1, ELMO1, ADARB2, ARAP2, CKB, VDAC3, KCNJ3, SCG5, PEBP1, PCSK2, MAK, ARHGAP28, ATP1B1, ARL4C, ATP6V0B, ZBTB20, PITPNC1, ATP1B3, GABARAPL2, CALY, DLG1, CHCHD2, ANKRD55, SHISA6, DPYD, TUBA1B, SLCO3A1, SLC12A5, AKAP6, SELENOM, MOAP1, CERS6, IGF1R, RAB3A, SPARCL1, ERBIN, VDAC2, GRIN3A, LY6H, TMEM160, SPRED2, VWC2, CAMK2N2, REEP5, GAPDH, SST, ITM2C, KCNH8, PIP5K1B, TUBB2A, HUNK, CHD7, IMMP2L, SPRED1, C10orf90, MDH1, B4GAT1, ATP6V1F, YJEFN3, ASPNAT, BEX4, BAZ2B, GLCCI1, L3MBTL4, HSP90AB1, COBL, VGF, ITM2B, ENSA, DYNLL1, TUBA4A, IGF1, WWOX, MT-ND2, PDE10A, RETREG2, C1QTNF4, MT-ND3, BICC1, RNF220, PIP4K2A, RTN4, ADGRL2, KMT2A, REDIC1, OCIAD1, GAB1, MAP1LC3A, MEIS2, ENO2, MARCHF1, IQCJ-SCHIP1, FGF1, PDZRN3, CIRBP, MT-CO3, RPL15, ADAMTS19, SOX4, CNR1, CCNI, DENND2A, SCAMP5, JPH4, CDIN1, PLCL1, ETV5, MT-ND1, GNAS, SHC3, COL25A1, MAP7, SLC25A3, ATP5IF1, GPRASP1, TRPC3, SNAP25, CLMN, PDXDC1, NME3

Column: pnas.2114326118.sd06.xlsx-Mic-gene_name
Genes (653): PER3, BCO2, DNAJC5, ABHD3, SPRED1, ALOX5, MPZL1, REL, ST18, RHOB, SLC22A23, SAMD4A, TTC39C, NEGR1, LDLRAD4, MACROH2A1, TYMP, GAPDH, TRIM14, RUFY3, TMEM165, MLXIP, CCSER1, KIF26B, JAK3, FOXP2, ACER3, DOCK5, SYTL3, SOAT1, P2RY12, TNFRSF21, PTPN1, PLD3, CMIP, SLA, MERTK, SH3PXD2B, RB1, GALNT10, PDE4D, LITAF, PLVAP, DDX17, OLFML3, CX3CR1, USP53, TLR5, FCGR2A, PFKFB3, TMEM178B, MCF2L2, SPARCL1, SCIN, TSPAN14, KDM4B, SORT1, SLC25A3, FOS, SLC39A10, JUNB, BCL6, ESR1, UBC, RPS6KA5, ARL17B, PLXDC1, GPR183, P3H2, TAL1, SYT1, FCGRT, TBC1D4, TSC22D3, PELI2, DHRS9, OSBPL3, SDCBP, RAPH1, FMNL2, NTRK2, ITM2B, GPM6A, PDXK, SCPEP1, SNX18, DDX21, PLCL2, NIBAN1, TNS3, FYB1, CALM3, MAP4, DDB2, LMO4, H2AC6, FKBP5, LRRTM4, TBC1D14, GLIPR1, SRSF2, SLIT2, OLR1, MT-ND4, CAMSAP2, IL17RA, MBP, IGF2R, RBPJ, IER3, MAP4K4, TTC28, CACNA1A, CCDC50, ALOX15B, AFF3, BICD1, FRMD4B, PLAC8, TLR2, TTC7A, BNIP3L, SLC9A9, B3GNT5, ACY3, FAM149A, LIMK2, ITPR1, PANK2, OSBPL6, SPIRE1, PPARD, CDK6, MYO1E, MAP2, NT5C2, PBX3, MEIS1, LPXN, PTCHD4, ATP2B4, ERGIC1, USP9Y, CCDC40, FAM177B, DCAF6, RORA, CORO1C, HSP90AA1, FNDC3B, CPVL, KBTBD12, FIRRM, AUTS2, GLDN, POU2F2, YPEL3, TMSB4X, ADRB2, PADI2, HIPK2, ARHGAP26, KHDRBS3, MAP3K8, CST3, LPAR5, TBC1D8, HAMP, SLC15A2, CHST11, ARRDC3, RPL15, PPFIA2, PLCL1, ATP2B1, UTY, MDGA2, DLGAP1, PRKAG2, MDM2, SLC2A3, ZNF710, EDA, SFPQ, ARHGAP18, NHSL1, ARHGAP32, E2F3, HCLS1, HSPA1B, RNF220, LRRK2, SFMBT2, CYFIP1, SLC25A37, RBMS1, DSCAM, SESN3, ATP6V0B, SPP1, NFATC2, GPR155, SYT17, VSNL1, ASCC3, DYNLL1, CHST15, ARL6IP5, MITF, TGFBR1, MS4A6A, RUBCNL, MAF, MAP7, LPAR6, TRPM2, SEPTIN6, FARP1, THEMIS2, RALYL, PMEPA1, ZBTB16, IL4R, HIF1A, SGPP1, PRDM11, ATP1B1, IGF1, CIRBP, RGS1, IGSF6, TNIK, CALM1, IKZF2, TMTC2, SLC11A1, DTNBP1, BEX3, MYO1D, DDIT4, NRXN1, GPATCH2L, SPTLC3, NLGN4Y, SH3TC1, TMED8, PHC2, LRRC7, PDE1C, SELPLG, CSMD1, PARVB, HSPA8, HOOK3, ESRRG, RNF144B, PLCB1, TIGAR, YTHDC2, PGCKA1, RASSF4, SIRPB2, OPRM1, MAMDC2, SGMS1, SRGAP3, PPARG, RAB27A, KANSL1, CACNB2, FAM168A, PSAP, MEF2C, OAS1, SLC35G2, PHACTR1, LENG8, ELAVL4, NLRP1, ERBB4, PARP9, SHISAL2A, SARAF, SIGLEC9, DOCK1, SCFD2, TOP2B, HPGDS, RUNX1, DLEU7, ADGRL3, SRGAP1, CD83, PDPN, ARPP19, CECR2, XYLT1, HSPA1A, CADM2, ADGRB3, ROCK2, FLVCR2, VDAC1, DNAAF9, OTULINL, SSBP2, RTN1, CACNB4, ANKRD44, PRAM1, SLC4A7, RIN3, ALPK1, MT-ND3, PLEC, MYO9B, PXN, FAM13A, ASAP1, TMEM163, ANKS1A, NT5C, AFF1, KDM7A, GLIS3, CCND3, PEBP1, LPAR1, ITPR2, FGF12, GRIA4, ANOS1, LAP3, RIMS2, IL15, PDK4, DDX5, HK1, DPYD, CEBPD, SUSD1, SF3B1, SLC29A3, TNFRSF1B, PTPN14, SLC39A11, TXNIP, ATG7, ATP11A, CREG1, GAL3ST4, P2RY13, EMB, CD163, VMP1, TBC1D2B, ENC1, PRKCH, NALF1, GK, PLAT, LTC4S, PTPRG, CD99, A2M, SAMSN1, GAS7, UGCG, GPD2, FGF14, GRIA2, ARAP2, ANK2, RCSD1, MNDA, GRIK2, CD163L1, FMNL3, ACTB, INPP4B, GNAQ, WNT5A, CKB, CTNNA2, ZMAT3, KCNIP4, ADAMTS17, TPRG1, NEDD9, ATRNL1, RPS19, BMP2K, ZNRF2, MAP3K5, ASTN1, FCGBP, IL3RA, ADGRE2, CPED1, ARHGAP15, RASSF2, HNRNPH1, SNRNP70, FRMD4A, TBC1D9, EML1, DPYS, SLC7A5, ERICH1, STMN1, NR3C2, CYBA, MDH1, EVA1C, PLD4, YWHAH, DIP2A, FCGR3A, KLHL6, CYSLTR1, GIMAP8, NOS1AP, ALG13, TPCN1, LILRB1, NXN, ITGAV, NBPF1, NRGN, PDE8A, SDCCAG8, PIP5K1B, TPM1, JDP2, NIN, LAMTOR4, FOXP1, PDE4DIP, ADCY9, TLE4, BABAM2, ITM2C, P4HA1, NRCAM, SLC25A43, PLA2G7, TMEM51, ERC2, FAM20A, NR1D2, OXR1, ZNF804A, PLCXD3, ATP2C1, NAV3, CCDC85B, KCNMA1, SUSD3, NRIP1, ATM, RRBP1, TMEM176B, DOP1B, MGAT1, BIN2, SH3BGRL, SSH2, UCHL1, GASK1B, VSIG4, RNF149, MAP2K6, MYO10, FOLR2, CHSY3, KCNQ5, IL6ST, FKBP15, STARD13, DENND3, RSRP1, HDAC4, SLC11A2, GSDME, GOLGA4, BCL2, BRINP2, MED12L, ROBO2, MRC2, UBXN2B, CH25H, SALL1, SPTLC2, DPP10, MAFB, IQGAP1, CADM1, DAAM1, CPA6, RASGEF1C, CHN1, PGM5, DUSP1, KIRREL3, DUSP10, CUX1, PIM1, TMEM144, JUND, CPEB4, DNAJC10, CUL1, CDH13, NEK6, LRRFIP1, BMAL1, NUP210, TANC1, POC1B, CIITA, PUM3, ZFP36L2, COXFA4, SEMA6D, DTNA, TNFAIP8, RGL2, MRC1, LSAMP, FMN1, SLCO3A1, ALCAM, GNAS, SOX5, STX6, CSMD3, PLXNC1, SNCA, CNTNAP2, HNRNPA2B1, RAB11A, PYGL, PSTPIP2, ARHGEF6, PID1, RPS6KA2, PRKCE, GPCPD1, SRSF3, RHBDF2, ITGB5, SEMA4D, HECTD2, EIF4A2, FTH1, STON2, NSMAF, LCP2, CDH23, PTPN2, TBC1D16, LHFPL2, TTC7B, PBX1, KLHL2, ST6GALNAC3, WLS, SLC2A9, CELF2, CPM, SIPA1L1, SPOCK1, SRSF5, CNTN1, LYVE1, KCNIP1, FAM110B, TUBB2A, MARCKS, ELL2, RBFOX1, SH3PXD2A, IRAK3, IFNGR1, APOC1, MARCHF1, SLC40A1, RASSF8, AZIN2, CLCN5, WIPF3, NRG3, ZMYND11, GRB2, NCK2, NME3, FNIP2, CERS6, LYST, ETV6, CD226, TMEM131L, RNF150, NAV2, B2M, NEXMIF, KCNJ5, TRERF1, SPIN1, SPATA6, CYTH1, TANC2, PPARGC1B, PTPRM, HTRA1, DENND11, TPK1, SH3RF3, PLXND1, FHIT, LRP1B, MDM4, IFNLR1, GPNMB, RGS7, EEPD1, CCK, SLC1A2, BACH1, STAT3, AXL, LMO2, PTK2B, TNFRSF13C, PRKD3, RGS10, PCDH7, IGSF21, ATXN1, GPRIN3, RBM47, PSD3, NLRC5, UBAC2, SLC1A3, METTL9, GPR34, MSR1, SNAP25, ACSL1, TXNDC16, ARGLU1

Column: pnas.2114326118.sd06.xlsx-Oli-gene_name
Genes (249): ZFYVE16, MACROD2, CIRBP, DIP2B, ZNF652, ITGAV, SPOCK1, CHRM5, PPFIBP1, SLC12A2, SORT1, NKAIN1, ARPP21, GALNT13, GREM1, PPFIA2, ADAM12, PLEKHA5, CRYAB, ERBIN, HNRNPDL, OLIG1, TMEM144, PPP1R14A, NDUFAF6, ROGDI, ENPP4, MYRIP, HAPLN2, PLCB1, UTY, ADIPOR2, ST6GALNAC3, HSD17B4, AGAP1, ZBTB16, IKZF2, FIS1, KLHL3, CSMD3, BNIP3L, DYSF, ADARB2, DHCR24, BCL2, HSPA12A, CLMN, SNAP25, CYRIB, MDGA2, NAV3, LAMA2, MAG, PIP4K2A, SFRP1, PTPRM, NRGN, PDK4, ACTB, CELF2, FMNL3, PDE1A, MSRA, HS3ST5, DDX5, ATRNL1, NLGN4Y, ATP11A, FEZ1, CYP7B1, DYNLL1, CNTN1, CCDC200, SORL1, ADGRL3, CNTNAP2, GPM6A, PHACTR1, DNAJB2, PIEZO2, CSMD1, PDE4DIP, CDH8, DCC, NFASC, KIF6, CCNH, LRRC7, CHN1, GAMT, XKR6, PABPN1, TUBA1A, ROBO2, RTN3, KCNJ10, WWOX, APOLD1, CDH20, MAPK8IP1, ABTB2, CD81, SLC25A48, ACTG1, ADD1, MAPT, MT-ND3, TXNIP, TACC1, PRKX, METRN, CPB1, NAV2, PTN, TBCD, GRIK2, TUBB2A, MITF, PCSK6, FHIT, FKBP5, KIRREL3, NDUFS7, SYT1, MT-ND4, OTUD7A, PPP1R9A, ARL17B, TAFA5, TMSB4X, CKB, DOCK5, KDM6A, TMEM125, KIF19, SAMD12, MPHOSPH8, UGT8, PLP1, SYT14, PLPPR1, NRXN1, MAGI1, NKAIN2, CARNS1, SAMD4B, CERCAM, ELOVL1, TUBA1B, ABHD17A, CXADR, EFHD1, SORCS2, PHACTR3, HSPA8, PLXDC2, LSAMP, STRN, DOCK9, BCL6, PDE1C, HINT1, SAMHD1, THBS2, SH3PXD2B, SLC4A8, ITM2B, S100B, CSRP1, LRRTM4, MAML2, RTN1, COL16A1, SEPTIN4, ACAP3, NCAM2, PTPN13, DTNA, NRG3, GRIA2, CACNA2D1, SEMA3C, HEPN1, MAP2, LENG8, TF, UCHL1, LANCL1, RALYL, LARP6, GRAMD2B, SCD, SLC22A23, SGK1, TMEM165, SMURF1, SLC6A15, NDRG1, PRKCB, RHOBTB1, C1orf122, PTPRJ, PREX2, CSMD2, HCN2, CSRNP3, KCNMB4, LRP1B, SELENOW, FGF12, NEGR1, XXYLT1, PALM2AKAP2, SH3GLB2, ERBB4, LRP2, FUT9, KCTD8, CMTM5, DIP2C, VSNL1, RBFOX1, PLEKHG1, GRB10, DLGAP1, OPALIN, PRUNE2, MAGEC3, PDE4D, PAQR6, NALF1, NLGN4X, ABCA6, EVA1C, RNASE1, CDKL1, ARRB1, CHST3, FCHSD2, PLCL2, MATN2, CCK, KAZN, RIMS2, NEDD4L, PCBP4, ATXN1, WASF1, RANBP17

Column: pnas.2114326118.sd06.xlsx-OPC-gene_name
Genes (310): COL9A2, PDZRN3, PDE3A, C2orf72, PIK3R1, CPE, RXRA, TNK2, DTWD2, ITGA8, THBS2, PTPRO, ABLIM1, NXPH1, RPL13, FOXP1, ROBO2, BNIP3L, HIP1, ZNF804A, KIAA1958, TMEM178A, COL20A1, NCAN, FBN3, LDB2, CEP112, FAM13C, TMSB4X, PDZD2, RPH3A, SYN2, ZNF385D, SOX11, VWC2, PREX2, FBLN2, ATP2C2, VEGFA, PHYHIPL, NT5E, ADCY8, DOK6, ASIC1, IL1RAP, POU6F2, CNTN3, ATP13A4, CHST9, COL9A3, RANBP17, RIMS2, GPR37L1, IGF1R, ZBTB16, NRGN, PLLP, LAMA4, KLHL1, NR6A1, GOLGA8A, CERS6, SLC35F3, CCND1, TNKS, TEK, ZFPM2, FBN2, SPON1, ANO3, MT3, LRP1, LENG8, BASP1, GPC5, GRIP1, CYRIB, ITM2C, ANO4, BRINP1, PRKAG2, AJAP1, LIFR, PARD3, KCNJ3, SYT1, EVA1C, BCHE, NDUFAF6, SLC44A5, CACNA1E, CIRBP, GRIA4, DLL1, MAML3, SHC3, SNX22, CNTNAP2, CNTN4, CCNH, MROH9, ADRA1A, KCTD16, ADAMTS6, GRIA1, ASTN2, CCK, PRRC2B, UTY, TMEM132C, SERPINE2, PRICKLE1, LUZP2, ST18, ZDHHC14, FKBP5, GOLGA8B, ACACB, OLIG1, HES5, SLC35D4, ENSA, RNF157, AGMO, MTERF1, NKAIN3, TSHZ2, ZMYND8, CDH6, BCL6, PID1, HEPN1, PHACTR3, RIT2, OSBPL3, DOCK5, GPR158, ABCC8, FMNL3, CACNG5, KLRC4-KLRK1, DNAH11, TIAM1, FAM184B, TLE1, TPCN1, ARL17B, TSPAN7, LRRN1, CDH19, MSI2, TRPM3, NTNG1, CLSTN2, NFASC, TLE4, CRISPLD2, GRAMD1C, KLHDC8A, DDX5, ADGRB1, BCR, DOK5, OXR1, H2AC6, GINS3, FBXO31, CALN1, CCDC200, FAT3, CSPG5, MPZL1, CST3, CXADR, CASK, VIPR2, CNTN5, CLSTN1, GABRB1, DGKG, MECOM, UGDH, PDGFRA, SPATA6, SEL1L3, HIF3A, TEAD1, PCDH11Y, KALRN, LDLRAD4, MAPT, EEF2K, NETO1, CDK6, GPR17, SHISA9, GPC6, PTPRD, SH3D19, TMTC2, SULF2, ALK, KCNIP1, SMOC1, MT-ND4, PALLD, FGF12, NLGN4Y, MGLL, UTRN, FDFT1, PCSK2, NRCAM, HS6ST3, KAT2B, SRSF6, EPHA5, SPOCK1, OLFM2, ST8SIA1, ANKS1B, KCNB2, PARD3B, SGCD, EGFR, NEU4, SYN3, STAT3, CRADD, SOX6, RAD18, SH3GL2, FGF13, TPST1, SORBS1, PRKX, PGRMC1, COL5A3, XPO1, ETV1, PTN, B3GNT7, CDH18, PPFIA2, TLL1, SOX4, MT-ND3, COL9A1, ZMIZ1, KIF19, PLPPR1, CCND2, HDAC4, FOXO1, SEM1, PTPRT, SAMHD1, NPL, HES4, KIF26B, TAOK3, CTNNA1, RNF220, CA8, PIP4K2A, PCDH15, CNTN6, GLCCI1, TMEFF2, TXNIP, GALNTL6, LRFN5, MEGF11, BEST3, EDNRB, KCNQ3, PYGL, GABRB2, DLGAP1, ARHGEF2, APOE, SEMA6D, GPM6B, ITM2B, RBFOX1, AUTS2, SLC24A2, BCAN, TNS1, GHR, MKLN1, LMNA, HES6, CRB1, EPHA6, PLD5, TMEM196, PCDH11X, SGK1, KCNH5, MACROD2, FRAS1, PLEKHH2, RAP1GAP, GRM8, APOLD1, ZHX2, BMPER, KCNT2, IGFBP5
